Paper: PMC2579939
Source: Rummagene, which extracts columns of genes from supplementary tables. Genes are given as human symbols even where the study used another organism, and not in the table's order.

Column: mv-v14-2031.nxml--Gene_name
Caption: against those in the cornea and conjunctiva. The top 50 transcripts were listed in **Table 2**  The top 50 preferentially overexpressed transcripts in the limbus that were selected according to the ranking of the average ratio of expression levelMYBPC1COL8A1DSG3CDH6PCDH9TNCKRT13TNFRSF19SCG2WIF1JUNMKXCOCHRBP4PENKPLP1PAX3VLDLRNTNG1PTNSCN2BTYRP1TYRDCTSTEAP1SLC7A2SLC35F3SLC16A6KCNA2SLC28A3unknownPCK1HPGDGPX2MLANAROBO2CAST1LHFPL3C8orf42BAI3ADCY1LOC283713SUSD4TDHZNF236FAM107BC1orf74LRP11EPS8L1
Genes (7): GAPDH, HPGD, MYBPC1, PERP, TNC, TYRP1, WIF1

Column: mv-v14-2031.nxml--Gene_symbol
Genes (46): ADCY1, ADGRB3, C1orf74, CDH6, COCH, COL8A1, DCT, DSG3, EPS8L1, ERC2, FAM107B, GPX2, HPGD, JUN, KCNA2, KRT13, LHFPL3, LRP11, MKX, MLANA, MYBPC1, NTNG1, PAX3, PCDH9, PCK1, PENK, PLP1, PTN, RBP4, ROBO2, SCG2, SCN2B, SLC16A6, SLC28A3, SLC35F3, SLC7A2, STEAP1, SUSD4, TDRP, TNC, TNFRSF19, TYR, TYRP1, VLDLR, WIF1, ZNF236
